Source: Rummagene, which extracts columns of genes from supplementary tables. Genes are given as human symbols even where the study used another organism, and not in the table's order.

Genes (283): CEP170, ZDHHC16, RMDN3, LPAR6, TAF1D, FBH1, LMNA, GRB7, RAP2B, ARHGAP42, WSB2, PRX, EPRS1, RB1, MCCC1, PGPEP1, TMEM45A, SYMPK, OTUB2, RPL22L1, VWA2, ATG9A, RGS3, OGFRL1, TCEAL9, MED14, FBLN5, NOP53, RGS11, PKD2, KIF5B, ALG3, TNFSF11, GBA2, SLC16A14, CYP2D6, TNFSF8, ABHD8, LRRC58, NPDC1, HGD, P2RX5, TLCD2, CCR3, PRR14, DNAAF19, TFB1M, DUSP6, PRKAG3, CERCAM, RLF, TMEM35A, SRM, PPP2CA, SCAMP5, CYSLTR1, IRAK3, RIMOC1, TNP1, PPCS, MUC1, SYPL1, ADGRE5, PPP1R21, SLAMF8, ARHGAP22, CD79B, F2RL3, SLC4A5, ANXA3, SERPINB7, KCNJ2, RBM12, ZNF740, RPL32, MAN1A1, LMBR1L, SUB1, KLHL23, POLE4, CYFIP1, TK1, TAGLN2, RNF187, RBM28, SH3GLB2, F2R, ZNF93, B2M, TMEM192, YBX2, GALNT9, EPM2AIP1, MATCAP1, SCG2, NUDT6, APOB, RABGAP1, TRAF4, CISH, KLC1, CEP250, MISO1, CLDN6, EFCAB7, OCIAD2, MRPL51, MEIS3, TRIB3, DNASE2, NCOA3, PSD3, PPP1R15B, RAN, EPHB6, APOLD1, RGL1, CASP4, ENC1, MLLT11, SCAMP1, ATP13A1, PPP3CA, ADD2, INTS9, HNRNPLL, SLC4A3, RASGRF2, TESC, GTPBP4, PTPRJ, NIBAN2, IL13, ZNF787, TSSK2, CHD3, HDDC2, PARP6, ZMPSTE24, RHOB, PLEKHM1, TUBB4B, WTAP, DND1, ZNF764, KIF22, PKIA, F2RL1, CHN2, ZPR1, SBNO2, POLR3B, PAOX, ANXA4, ZBTB16, MYLIP, CEACAM6, SERPINB5, ERP29, INPP1, SEPTIN10, ZNF736, HNRNPUL1, HNRNPH1, CREB1, RSAD2, SETD1B, MAP4K4, LY96, MICAL3, STK4, CHST15, ALKBH4, PSRC1, AGO4, UTP14A, MMP11, GPC3, TNFRSF9, DDIT4, SLC38A1, QTRT2, ATP8B1, METTL26, ARFGAP2, PSMC5, SURF2, RCN2, CCL2, GDAP1, SLC6A12, PML, DUSP10, ESPL1, BBS5, ATP8B2, NUP37, GMPPB, SLC1A5, GPR63, SNRPB, TOP3B, ELMO1, ALCAM, CPQ, GPS1, C12orf56, S1PR1, S1PR5, MFGE8, PTGR1, AMZ2, HIP1R, DNAJB13, SRGN, ADI1, DYNC1LI2, ERN1, PMP2, RRM2B, ITGB1, BATF2, EBI3, CXCL10, SLC37A4, DOHH, CPD, RAB2B, ELOVL4, JDP2, IDE, IER3, CXCL17, CDC50A, HK1, CLEC2B, OCM2, SLC41A1, RNF145, FBXL5, SARS1, H3C7, BACH1, POLB, SNX15, SLC30A3, ZMAT2, SNRNP40, CEP83, ID1, FAM3C, LZIC, NDRG1, CTSL, XCL1, CACUL1, EIF5B, ATP7A, ELL, KLF8, TPRKB, GMEB2, TIAM1, OPA3, EIF3K, PPP1R17, ANKRD33B, HYI, NR4A1, PIGP, IL36R, SLC8B1, XRCC2, IL17RA, TMT1A, KIAA1958, HIBADH, OSBPL3, ZDHHC5, TSPAN5, ANP32A, SEC14L1, CD22
Column: 41467_2021_22975_MOESM7_ESM.xlsx-4_Genesets_used-Unnamed_170
Caption: the core eTreg cell genes, including BATF, CCND2, CCR8, TNFRSF18, and VDR, (Supplementary Data **4**)  Supplementary Data 4

Genes (283): GNA15, SPTB, RPS6KA5, RPS14, MSH6, HSPA2, FAS, CASP8, CXorf38, SCAMP1, FAM13B, NSMCE4A, TAPBP, SSR4, ZNF266, TBX19, GAPVD1, ZFP3, CLIC6, MDN1, LSM7, GSDMC, NIBAN2, KRT26, PLEKHA2, PYHIN1, TRIP13, GIMAP4, PON2, TBX21, TTC3, DAG1, DAO, RIT1, PICALM, C14orf132, PSMB8, ADAM2, ERCC8, LMO4, KCNK1, TRPM4, EEA1, XAGE3, NDUFB7, SIVA1, L3MBTL3, SUN1, DDX3Y, WIPF2, CDC42SE1, RASD1, PTGES2, SLFN12L, RPS5, UBE2C, KBTBD2, ADAP1, LYZL6, PPP1R16A, GTPBP2, RNASEH2A, ZMAT3, MACO1, RBBP6, ALDH1B1, CD28, TXNDC11, MAX, BAG3, TENT5A, C3orf52, PRRT1, DNPH1, CCDC50, METTL8, CXCL3, SATB1, SARS2, KCTD7, KEL, PILRB, GATC, MGST2, CBX6, GABRA5, HSP90B1, GRIA3, SRR, ZDHHC9, PDE4A, VCP, SLC16A5, RGS2, SMC6, ZCCHC14, SOBP, HACD1, CST3, CYP4B1, FBXO46, DGAT1, JMJD7-PLA2G4B, ARID1A, RNF207, EMD, CCDC134, ATP5MC1, RASSF4, TRIM14, CHD4, KIF20A, PTPRU, HNRNPC, ZC3H12D, RRAGB, SAMD11, PDCD11, IL32, RNASE4, ABCB1, SEL1L3, CXCR6, AGPAT2, TOB1, CDC34, GSDMD, TNFRSF14, FOXK1, NDUFC2, TGFBR1, GNRHR, LTK, PCGF3, PFN2, ASH1L, NEURL1B, FCGR2B, ENTPD1, PCNT, TASL, ABHD16A, CHPF, NUDCD2, TIMP3, CAPS2, PDE3B, C1QA, FLNA, BRD9, HESX1, C4orf51, BST2, SP140L, SLC35A4, AMN1, CAD, POLR3K, NAB1, PWP2, KLRF1, CD40, MAF1, IL12RB1, TRIO, COA7, DCP2, CHL1, ETNK2, C12orf57, PBX1, LIG1, SETDB1, TMCC3, TIAM1, ACADM, PPP6R3, PBX3, CMTM8, H3C8, DNAJB4, ZNF410, METRNL, RAB8B, GPN3, PTGER3, MAP3K8, ASS1, SLF2, RCAN1, USP31, LIPC, ACCSL, MANF, FBXL16, SLC19A1, RNF167, FCGRT, AUTS2, TNFSF13, WEE1, PDP1, RGS3, NUSAP1, NEFH, ZNF23, CDC23, TUBA4A, OPCML, DYNC1I2, SGO1, GPR18, DSE, SECISBP2, ENO1, ELL2, CDK2, MYBL2, EPC1, HCK, TSG101, LAMC2, NHP2, SORBS1, IL23R, SYDE1, COQ8A, JAGN1, EIF6, CALHM2, ZNF419, CRISP2, RASGRP3, ELK3, RHEBL1, FMR1, PSME1, LRRC37B, ATP5MC3, ZHX2, GPATCH4, USO1, PAICS, ABCC2, AAMDC, PTCD3, TICRR, CISH, WFS1, RPGRIP1, KNSTRN, GSTA4, IMPA2, LURAP1, ARID4A, TNFSF14, TNFSF9, DGUOK, SMTN, SETBP1, ARHGDIB, POLD4, TAF9B, SLC35E3, IKZF4, PTPN4, POLD3, SELENBP1, JUNB, SLC25A23, TCL1A, SNX24, PKN2, NFYC, HAPLN1, PTPRK, MMP11, NHEJ1, LHFPL6, DCST1, MEMO1, PIH1D2, NAT1
Column: 41467_2021_22975_MOESM7_ESM.xlsx-4_Genesets_used-Unnamed_171
Caption: the core eTreg cell genes, including BATF, CCND2, CCR8, TNFRSF18, and VDR, (Supplementary Data **4**)  Supplementary Data 4

Genes (281): MSMO1, STK11, PANX1, H3C10, NAB2, CXCL2, ATF1, ZNF24, YTHDF2, GPC1, TIPE2, MAPK11, SPAG5, LY9, CHID1, PSPH, TGFBR3, IDE, PRELID1, EXO1, CPM, PRKCG, CLDN4, MAP3K8, SLA, UBR3, ERP29, POU4F1, TBC1D17, INPP4B, C1QA, SSX2IP, SPATS2L, GDA, SEPHS1, BRWD1, DHRS3, MGME1, SDF4, MBTD1, DNAJB9, MAP4K4, LUM, ENDOG, NFKBIA, MARCKSL1, RAP2B, HBB, RER1, MB, UBTF, C8G, DAPK2, LY6D, SPRYD4, GEMIN8, SLC7A7, DNASE1L2, TMEM121B, ITGAM, NR4A3, ERH, ST6GALNAC2, BLM, GOLGA5, ZEB2, KRTAP3-3, SH3BGRL, SBF2, RTTN, LTK, DOCK8, ALS2CL, IRF3, AUTS2, RWDD1, LHFPL6, LAT, SEC11C, VPS54, ATXN7, QNG1, CEP85L, ISL2, TARS2, CYRIB, NECAP2, ZNF641, PYGL, CASP4, TJP2, TRMT61B, GPRC5A, B3GAT3, RPS6KB1, BEAN1, GNAT1, RNF169, ZMAT3, ABCA1, CDSN, PON3, CFAP74, N4BP2L2, PFN1, CSGALNACT1, CRYL1, PNPO, RAP1A, LMO2, ALDH9A1, FAP, ZNF416, GARIN2, SIVA1, HSPA5, ITGB1BP2, TMCO1, ARC, RITA1, MFF, CENPI, PA2G4, FBXW9, ZFP36L1, HHAT, TPP1, CTNNA3, ZW10, SLC5A12, MPST, TMEM223, PKDCC, RHOH, SLC15A3, LGALS1, COL15A1, CYBRD1, HSD17B11, WIPF2, TSR3, PPP1R14D, ELK3, EPRS1, FRMPD3, TM9SF3, TNIP1, NEIL1, SP140L, ETS1, RMI1, FBXO2, ENTPD3, NFKBIL1, SECISBP2, RORC, FHL2, SAMD9, KLF8, SYTL2, DNAL1, DLGAP5, KNG1, ZIK1, DDX31, CEP63, VKORC1, POP7, MAF1, CCDC136, CHIC1, WNT5B, RAB2B, TFAP2A, ARFIP1, HES1, ARFGEF2, PDCL3, EIF4A1, C9orf72, STAM2, C1QBP, KPNA2, HPGDS, CHKA, LSP1, CENPS, SLC12A7, SACM1L, SCML4, RAB13, PHTF1, NFS1, SYNE1, PTGES, MMP10, WIPF1, SLC28A2, LRRC8D, ITGAL, C1orf54, GBP2, ZBTB10, AMZ1, RABL3, EPHB1, MAP9, MOK, ZCCHC24, SESN1, MBOAT2, RPS29, UNC13B, ITPKA, RGS13, SGSH, UBE2S, CENPO, SORCS1, PPIB, NPL, ENOX2, OCSTAMP, SIN3B, RNF183, PAFAH1B3, RAB3D, ZMAT4, PPP2R2B, PTMS, H2BC26, CCL13, TLR7, SAP30BP, TMBIM4, SWAP70, ST3GAL5, RPS23, CPLANE2, RIOX1, P2RX4, STT3A, MINK1, STAT2, RABGGTB, GABRR2, RNASEH2A, SHBG, CPSF2, PENK, RMDN3, AMN1, TCF19, ST14, SQSTM1, PWP1, SELENOW, RASGRP2, RAB3C, DCC, CDKN1A, ZBTB22, NPY1R, GLB1, SF3B1, KCTD21, DHX33, DRD2, POLQ, SMIM3, PDIA5, PPP1R13B, AFDN, BTN3A1, AKT3, WASHC4, SLC2A2, GPX7, ANKRD17, LRRCC1, RBL2
Column: 41467_2021_22975_MOESM7_ESM.xlsx-4_Genesets_used-Unnamed_172
Caption: the core eTreg cell genes, including BATF, CCND2, CCR8, TNFRSF18, and VDR, (Supplementary Data **4**)  Supplementary Data 4

Genes (282): RCN1, BBS9, PPP3CA, MGST2, NFKBIE, DSE, GLIPR1L1, NME1, KRT32, CCDC78, KIAA0930, HEXIM1, TNFRSF10B, C6orf62, CD226, DHX58, RAB27A, SKAP1, CD248, WDR45, ITGB2, TMED10, PIK3CA, KAT7, BATF2, STARD4, CKAP2L, CDC20, TTC39C, TRAPPC11, GRAP, RPS3A, DUSP8, TSPAN13, AHNAK2, CST11, RANGRF, ACLY, MAGEA8, ST3GAL5, CDK2AP2, IDH1, POLR3F, PLEKHG2, IL27RA, TMPRSS3, NTN4, ARHGEF10L, UBE2V1, RAP1GAP, SCIN, LIMA1, PIK3AP1, SOCS3, GSN, AZIN1, ST3GAL6, MAP4K4, GMNC, RHEBL1, TOX2, RHBDL2, KCTD11, VPS37C, MNT, SCD, CCNB2, SOS1, BHLHE41, GALNT3, ARPC2, BEX2, RBPJ, HK2, ETV6, SLC2A3, ANXA8, ZNF236, CHMP1B, PPM1J, MYB, TMEM47, SELENOH, ADGRE5, DOCK10, KRT25, ARID3A, ORMDL2, ZNF512, RFX8, TBC1D4, GCM1, NPTN, KATNA1, MS4A6A, ZFAND5, C19orf18, FRMPD1, MSR1, GRAMD1A, ACOT7, CHAF1B, RRAGA, BLTP2, SPICE1, LCE3D, FGF13, ITPR1, ARMCX2, CA2, LACC1, ESF1, SLC7A5, TMTC4, ORM1, OTC, SNX11, IRS2, MRPL12, PCYT1A, TMEM259, ZIK1, MUC13, SEMA4F, CDKN2A, MAGEL2, ANGPTL4, DGKZ, CAPZA2, SMG9, SEC11C, ETV4, WDR7, FOSL1, SLC36A1, TMEM35A, DUOX1, LAMC1, USP22, ZNF182, SEPTIN9, STBD1, RELB, HMGN3, SAMD9L, CNTD1, ISYNA1, CUEDC1, KLC1, OASL, RABAC1, MAGOHB, DICER1, COL17A1, DAPK3, HMGCS1, SLC9A5, CERS6, MCM7, ZNF121, HPSE, ARHGEF10, CD180, FURIN, NUTF2, PANX1, GYG1, ZMAT1, TOX, FGF23, RCSD1, RPL14, CBR3, LSM3, CCDC88B, PURA, CD81, PTPRU, HAO2, PPP1R16B, ASGR2, IGSF6, H3C11, PGM1, TNFRSF13B, RHOBTB2, DENND2D, UBE2N, ACSL5, DENND4C, ZNF136, DROSHA, ZNF665, CENPL, TNFSF10, GSTA4, CCR6, KHDC1L, SOCS2, IMMP2L, ASTN2, RAPSN, ARHGAP10, PUS7, BCAP29, BTN2A2, DMC1, PTHLH, BET1, ACADL, S100A9, CUX2, CORO1A, TAF1D, RAB11FIP4, USP34, CYP7A1, SCML2, CIAO1, ZNF585B, ROMO1, CNGA1, ECT2, CXCR4, PTPRE, KCNK6, GEM, SOWAHB, SPNS2, ARRB2, HSPB8, ISOC1, MBD3, ZNF483, CD1D, RASSF4, GMPPB, PDIA5, SAMSN1, RTP4, G0S2, ETS1, EOGT, SP140L, TRIB2, KLF12, ADTRP, NECTIN4, SLC29A4, SUPT4H1, IL22, SDR39U1, PSMD14, LAMP2, DENND1B, CACNB3, PLAU, HDAC9, SCARB2, CCT6A, EOMES, LY9, TNKS2, CNNM2, PIP4K2B, ATP8A1, PCDHA2, KRTAP19-5, RAC3, CAMKK2, HBG2, ABLIM3, MARCKSL1, RPS6KC1, RTKN, STX1A, POU6F1, FUNDC1, LRP12, KLHL25, NOD1, UBLCP1
Column: 41467_2021_22975_MOESM7_ESM.xlsx-4_Genesets_used-Unnamed_173
Caption: the core eTreg cell genes, including BATF, CCND2, CCR8, TNFRSF18, and VDR, (Supplementary Data **4**)  Supplementary Data 4

Genes (279): NDUFB5, PPM1N, GRAMD1A, GRIN3B, EHD1, TSGA10, MYO1E, ZBTB18, PRKG2, ITGA2B, RYR1, MIS12, ZNF358, NUCB2, SPC25, EVL, TOX2, SAGE1, DPY19L1, YME1L1, TMEM158, ZSWIM8, YJU2, IZUMO1R, CYTH3, CTPS1, TMEM41B, FHL1, DNAAF9, VPS37C, NIBAN1, AKAP12, TCF7, USP39, PLPP1, FAM111B, TUBG2, NDUFAF8, DSG2, TMEM51, ADGRG3, TMEM35A, RTP4, NSUN2, POLR2F, BORA, AHNAK, PTPN23, RANBP9, MAGEB4, PBX3, SMC4, DDX46, NR0B1, ANXA7, TSC2, CCT2, PPP2R5A, ORC6, STK40, LAPTM4B, NELL2, TSPO2, TLE5, IL27RA, ZFAND2A, RGS4, ANAPC5, AP3D1, PDE7A, ASB15, MAGOHB, SDC4, BRD4, DCP2, COA6, YTHDF3, CD79B, C3orf70, XXYLT1, PPP1R2, GEMIN4, TFB1M, DMTN, FAM117A, NTSR1, PDXK, GP1BA, NSD3, TRIM68, IFI30, MAPK10, KLHL20, ATP6V0E1, JUN, MYL6B, KLHL32, LDHA, LY6D, ADGRG1, SH3BP2, MAP2K2, PLXNB3, CASP7, LSP1, CASP12, SLC4A7, SACK1E, ATAD5, ZDHHC2, SPRR4, CARMIL1, RBBP8, PABPN1, CSF2RA, BLVRA, IL17A, IL4R, LGALS4, PFKM, NSMCE1, ZNF7, FXYD2, HIPK1, CRACR2A, CHD2, VAT1L, IER2, PHLDA3, EIF2B5, NAA25, PLEKHG3, CDH16, ZFP36L1, STARD7, CLDN1, LPAR6, NUP62, ESYT1, PTPN22, ATP6V1A, DFFB, DENND2B, SRSF9, SRP9, CHMP4C, TMCO1, SLC52A3, HOXD11, SH2D3A, GNAI3, CHIC1, MMP14, RALGDS, LHFPL6, EEF2K, TENT5C, ITGAV, AKR1B1, MED12L, NDUFS3, RGS10, ZNRF1, LEF1, VRK1, PXDN, SYNGR3, METAP1, TIPE1, FGF23, TGFBR2, ABTB3, UBR7, DCXR, ASB13, NMB, CDK18, PATJ, PCBP1, NANP, PROK2, SNX7, ANKRD11, TMEM18, MARK1, CRYBG1, PRKAB2, GDF11, SNX30, SPPL3, PLS1, ELOA, PSMD6, BCL2L13, MTBP, ZNF14, CENPF, POLRMT, CD160, SFR1, PYHIN1, SNX9, DHFR, VPS41, BATF, KLHDC2, IL12RB1, MEF2A, GRN, IL1RN, TES, MMUT, ANGEL2, GEMIN5, TMC6, SMIM19, ICAM4, VPS8, AMOTL1, SPINT2, PABPC4, CD34, SKA2, OR2C1, SLAMF1, UBE2G2, IL17RD, GSTP1, PPP1R8, TMEM120B, CAPN8, PPP4R1, H2AZ1, UPB1, XCR1, CTSD, TRAIP, H3C12, ARMC7, APOL3, RRP1B, CDKN2D, CENPP, BEAN1, IL36RN, API5, RNF150, MICAL2, SAMM50, MMP16, NTF3, MYH1, VEZF1, AS3MT, SEPHS2, KLF11, DERL2, EIF4G3, EMILIN1, ACSL4, CPPED1, MAST1, RFC4, MTHFD1L, POP5, SOX5, CTPS2, CSMD3, HTATIP2, VAMP4, MARCKS, HNRNPUL1, JPH2, ERG, LIMA1, WLS, NABP1, ATF5, SLC15A2
Column: 41467_2021_22975_MOESM7_ESM.xlsx-4_Genesets_used-Unnamed_174
Caption: the core eTreg cell genes, including BATF, CCND2, CCR8, TNFRSF18, and VDR, (Supplementary Data **4**)  Supplementary Data 4

Genes (278): TTYH1, SERPINB2, RPS29, ZNF573, TRAPPC3, SLC39A12, IL4, OXCT1, POLQ, PPP1R14B, FGFR1, BCL2L13, DSP, ECE2, E2F6, STXBP5L, FCGR2A, GNB3, ARL4C, HPCA, PLTP, POGLUT2, MAP3K20, GJA1, ACTR3B, TNFRSF9, HACD4, GRIPAP1, ABCB1, MEF2A, KPNA2, DDX21, GCA, PLK4, EEIG1, ATXN7L1, USP20, OTUD6B, ZNF263, MYC, SUCLG2, IFIH1, RPS3A, EIF4H, SEPSECS, GPIHBP1, SSR3, ZNF512B, KCNN4, GUK1, CD9, C1QA, RBM10, LIG1, CRBN, RABEP2, MTA3, POMT1, CIRSR, NOP16, ALDH5A1, MFSD6, MITF, SYNE2, SH2D3C, S100A11, COX15, MAPKAPK3, DGUOK, DEXI, EZH2, TPP1, GPR87, GPR143, GZMK, PLAGL2, PSMC3IP, DIABLO, DUSP6, SMG5, AICDA, JCHAIN, SMC4, PRKD2, DTX3L, ALDH4A1, FBXO16, ZNF404, KIF15, POLR3GL, CTSG, HIC1, PHLDA1, HAPLN3, FAM221A, PARP12, GSTM4, RNF19B, PHC1, ATP8A1, ZNF395, TICAM1, TMEM70, AMT, PIGT, GGACT, TAS2R1, MGME1, ARF4, RAMP1, REM2, ALCAM, NOP2, EXOC7, STARD7, CYBA, MINPP1, FOSL2, COMMD5, SDC4, S1PR2, SFXN4, ZIC2, SERPINE2, CENPQ, CYP4F11, RHOBTB3, ARL5A, NR4A2, SERINC5, TPRKB, CHST10, ABHD13, H3C7, KCNH1, PLSCR4, EEF2, NUDT13, RNF187, APOBEC3B, FANCB, LZTFL1, RAPGEF4, TRAF5, CPE, IFIT1B, DOP1B, GFRA1, IGF2, EMG1, KAT5, ZC2HC1A, MRTFA, AMER2, SEC23IP, H2BC21, IL6R, ATP1B1, LAMTOR3, MBP, SMAP1, OR2L2, NPTN, B4GALT4, LRRN4CL, IGFBPL1, CYB5B, EFNA5, AKIRIN1, HLCS, LGALS1, ITIH3, TFAP2C, FITM1, ACO2, ZEB1, DENND6A, CCDC124, IFIT2, STARD8, RASIP1, RELCH, MADD, PLOD2, CHST11, CROT, MYL10, ZNF175, GCAT, ZNF160, TERT, LUM, CCDC25, CLPX, RAP1GDS1, KHDRBS2, ZC3H11A, BTBD2, TGIF1, ZNF410, SMYD5, ZNF347, AHSA1, PTPN13, FKRP, LDHA, RFX5, GPX1, XPOT, B3GALT5, ATP9A, STAU2, MOB1B, MFHAS1, DCP2, P3H4, CPSF4, WRAP73, COG8, SATB1, RRAS2, DLGAP5, NABP1, REV3L, BTG3, GOLPH3, GRIN2B, MAF, MYOF, ADAM33, PSMB3, NECTIN4, ZBTB18, ZDHHC18, TLR1, INPP5B, TSPAN6, MTFR1L, LARGE1, BUB1, MLXIP, SMC3, ERLEC1, ZFPM1, CNTN2, RNF135, VPS45, MX1, TMEM41A, ZHX3, SMCO1, ATP7A, ORC5, LPAR6, ZNF710, RPL3L, CHMP4B, CMPK1, PPP6R3, HSPA5, PNPLA7, FAHD2A, CTTN, STK26, EGF, SIPA1L1, ASAH1, SMUG1, CRLF2, CCDC70, SYNE1, GRPR, MYO5A, GADD45B, PNPT1, ETFA, MIPEP, HOXB2
Column: 41467_2021_22975_MOESM7_ESM.xlsx-4_Genesets_used-Unnamed_175
Caption: the core eTreg cell genes, including BATF, CCND2, CCR8, TNFRSF18, and VDR, (Supplementary Data **4**)  Supplementary Data 4

Genes (275): IL33R, LSM4, SURF4, WDPCP, EHD1, SLC2A1, TOMM5, FAM199X, KCTD13, TNFSF9, MRPS31, CFAP298, SLC22A5, NABP1, CDK16, IFRD2, TNNC2, RAB8B, GTF2H1, DRAM2, NUCKS1, ANKRD33B, ATAD3A, REXO5, PIGV, TBCCD1, DGAT2, PPP1R3C, ZNF200, SLC43A3, SUGP2, TMEM37, IL2RB, MNS1, TIMCC, BEGAIN, GATD1, GMPPA, WIPI2, VIPAS39, NIBAN2, SLC14A1, LMOD1, ETV6, NTN1, CKMT1B, SMIM7, SLA2, HACD4, GNB4, CYYR1, MGAT1, KRT80, ETS2, FAS, COX17, PIP4K2B, LAMP1, DZIP3, ACOD1, PPIC, RPE65, CAPG, ABHD5, SAR1A, FRMD4B, NDUFS3, AURKB, CLDN12, CD34, RDH10, RNF19B, OXR1, SEPTIN4, CBLB, PPA2, SELENOH, IFNG, MRPL30, JUND, ARHGAP5, INPP5B, H2BC1, PLLP, EPHX4, SLC23A2, OIT3, PHTF2, AGBL3, TEAD1, GPR141, ALYREF, RRBP1, ZNF417, SHISA9, TXNDC17, ECE1, BACH1, SP2, CTTNBP2, SCYL2, RAB11FIP1, THOC1, SOST, ICAM1, TPI1, PRUNE1, ACAD10, NSUN4, TRIM26, MRPL49, PADI3, PAFAH1B1, KLHL27, IL1RN, ZNF516, LPIN2, CTSV, SFRP1, CYB5A, CELF4, CXCR4, NDFIP2, HAGH, HMGCS1, PROS1, TBC1D32, CCDC150, SHKBP1, TNFSF4, ERAL1, EIF2AK2, RAB29, ZNF226, TRIO, RAB27B, GEMIN7, DECR1, IL10, EXOSC8, FKBP7, GTF3C2, NOTCH2NLA, NNAT, MKI67, SRRD, AHCYL2, ATP1B3, SUSD6, TMTC3, CELA2A, CXCR5, CACNA1C, DNAJC6, RCOR1, RALGPS2, CDC20, BAG5, IDH3G, SLC75A1, NABP2, COX19, FLNA, PDLIM4, F2RL1, ITSN1, FXYD2, IFT27, IKZF3, KIDINS220, MMD, OXNAD1, EPS8, CLTB, TIFAB, CMTM6, KRT36, C2orf92, LPGAT1, AEBP1, SGK3, NUP155, REL, RDM1, LRP12, PLEKHB2, TSPAN17, SLC12A8, APCDD1L, TYMP, PLPP3, MGAT4A, TMEM205, EXOSC1, THEM5, TGIF1, ASPM, IFTAP, SETBP1, FOXN2, CDYL2, S100A16, RLN3, PIN4, STXBP6, GIMAP8, AAK1, IFIH1, MADD, EPB42, PTK2B, PRSS37, KYAT3, TP53INP2, RBM47, CKS2, SPDL1, PINX1, FKBP9, EXD2, YTHDC1, PDPR, CCDC126, ITM2B, IRAK4, SAT2, LIG4, HINT1, HSDL2, FAR1, VAMP8, CD7, IRX5, PKP1, STAM2, CSF1, KLK2, ULK3, ST3GAL6, KLF11, ZNF451, HDAC10, ATP5PF, GNAQ, RAD51B, FARP2, KLF3, S100A10, PIK3IP1, MAD2L1, TTC27, KANK3, PSCA, SIRPA, TIFA, ZFP36, TSLIG3B, SCN8A, SLC16A1, PRPF40B, PTGS2, AMER1, P2RY10, TRAF4, TUG1, CACNA1H, PNN, CCDC184, EFCAB7, TDP1, ETV3, HOXA2, LIMK2, ARFIP2, TCEAL1
Column: 41467_2021_22975_MOESM7_ESM.xlsx-4_Genesets_used-Unnamed_176
Caption: the core eTreg cell genes, including BATF, CCND2, CCR8, TNFRSF18, and VDR, (Supplementary Data **4**)  Supplementary Data 4

Genes (271): HMGA1, BAIAP3, LPGAT1, EYA3, WNT8B, TMCO4, PCED1B, IPCEF1, SHTN1, EXOSC5, ZBED2, APBB2, UBE2N, AMIGO2, TC2N, PFDN2, WDR11, SLFNL1, ZKSCAN1, HCN3, HS3ST3B1, MCPH1, OGFRL1, GJB3, PDE9A, TRIM34, SFT2D1, CENPV, ACAA1, DUSP1, PSENEN, DBF4, AGBL2, MARCHF5, MOCS2, TBC1D4, ENPP2, SLC25A43, CAPN12, GGT1, OTUD5, IL16, MBNL3, ARMCX4, LASP1, MNDA, PFKP, SRP19, NRG4, CXCL11, ASCC3, RAB2B, MYO6, IL22RA1, SLC6A9, ACP5, KPNA3, TESK1, GPR153, PPP1R3A, RANBP1, UBB, NOTCH4, NME6, RNF157, KIF18B, DIPK1A, ERLIN2, IKZF4, SMC4, KIAA1191, ATXN7L1, SIK2, ZBTB22, DHRS13, FARSB, PELO, EFNA5, TGIF1, RUSC1, RWDD3, NYAP1, CEBPB, NCAPG, C3orf18, GOLGA8A, DGKQ, KLF13, PSRC1, EID1, CRACDL, ERMP1, IGF2R, ZNF207, MAPRE2, PML, CASP3, SLC35C1, RAB27B, HAUS5, APBB1, AGK, HLA-DOB, FABP7, TMEM92, CEP85, TOMM40, SNX25, CAPN9, DKKL1, DAB2, ACSS1, INTS6L, MAN1C1, C9orf72, TBL1XR1, RPAIN, KCNE2, CDC42EP3, ENO3, SHOX2, EDEM1, KCTD18, CKS1B, PLEKHA7, REPS1, PPIG, CHD1L, LRTM1, RASA1, PTGS1, SPNS2, PITPNC1, EIF4B, AURKAIP1, MATN2, SRPX, YIF1A, TTC28, DCTN1, SPATA1, KLHL25, EIF4E3, TXK, HK1, COL4A6, SYBU, XPO6, IRAK2, HMX1, KCNK6, SNRNP25, TJP2, RPRD1B, BCL2, NKX2-3, DCAF1, FTH1, SLC39A11, C10orf95, UNK, ANP32B, TNFAIP3, SPATA13, TTK, KIAA0513, QNG1, DDX56, CPA4, ATP6V1G1, MAP2K6, MVB12B, KIF14, CPA2, FKRP, OTULIN, NDUFB9, NRIP1, GOT2, PDE3A, UBALD2, CCS, TNFSF15, MTG2, LIN7C, SLC6A1, ERI2, SQSTM1, SOCS1, ETV7, CDK19, RASSF8, ENO1, TMOD3, TPRA1, DNTT, SYNPO2L, CD68, ANXA1, DENND2D, ATP6V1G2, NETO2, SQOR, PSMD8, PODXL, AIF1L, DCXR, PHKB, PNLIPRP2, SAP30L, CLIP3, PLEKHS1, CD244, ARHGAP29, RREB1, DSN1, ZNF430, CPQ, TRMT61A, DHFR, ITGB1BP1, TMBIM1, HIRIP3, ARFGEF3, ANKRD10, MTMR2, MAD2L1BP, FAHD2A, OXLD1, PRKCE, ACTR3B, FOXM1, PSMG4, ANKRD40, LIF, SLC25A6, RRP1B, GNA14, NSG2, DHRS7, RIDA, SULT2B1, DSE, TRPM4, ZFP14, ADCY7, EIF3E, HLA-A, ZNF638, FABP2, TMEM39B, BHLHA9, MOGS, GUCY1A1, NR1D2, TMEM89, ANKZF1, HMGN2, COQ9, CCDC47, TCEAL8, MED16, PTPN22, SP140L, ACO2, ATOSA, MREG, TBC1D8, CD86, CCL1, CLHC1
Column: 41467_2021_22975_MOESM7_ESM.xlsx-4_Genesets_used-Unnamed_177
Caption: the core eTreg cell genes, including BATF, CCND2, CCR8, TNFRSF18, and VDR, (Supplementary Data **4**)  Supplementary Data 4

Genes (270): EXOC2, SPN, CKS2, NCS1, RRAS2, SH3KBP1, ENO1, HPF1, ARAP3, RNF130, RPS16, WEE1, UCN3, KHDRBS1, GNPTG, LDAF1, STK11, WDR83OS, GTPBP1, SHROOM4, WLS, FTH1, ELP2, WNT16, PTPRF, BACC1, KCTD14, CEP164, TOR3A, UBE2J1, APRT, ESPL1, NDUFS2, ZNF454, NDRG1, EMX2, NRCAM, AKR7A2, TMEM273, TRMT6, ESCO2, SAA4, STK40, GUCY1B1, MIIP, PTPRA, GLYATL1, CASP4, PDLIM4, MYL6B, ZBTB21, TTC17, NOP16, AHCYL2, LYRM4, UQCC2, NME6, ATP5ME, PGGHG, PARP8, DHCR24, PSAPL1, SMS, PLEKHG3, TTYH2, AGPAT3, SLC35E2B, ELANE, SSNA1, LACTB, REM1, ZEB1, IL20RA, PSPN, EML6, ARRB2, POMGNT2, CCNA2, GNA15, DSG1, OPTN, TOGARAM1, PBRM1, RRAGC, FAH, SRSF10, PMEPA1, FUNDC2, FAM13B, BAG3, ITGA8, FAM168B, TRIB1, STT3B, RLBP1, CDKN1A, TIPE2, KAT2B, TIMM8B, SDCCAG8, ROS1, TXLNG, SPMIP6, CMTM6, CCR7, ENKD1, BOLA3, BTLA, PEX11A, DIP2C, CYTH2, PPP1R14C, AKNAD1, AQP2, KCTD12, MAF1, GEM, KRTAP8-1, FAM111B, MYPN, IL2RA, CD38, HCK, RPH3A, SH2D1A, UBR5, PRDM2, CTSZ, RAI14, RBM7, DGKH, SACK1D, MYL4, TRIM25, TMEM192, GRAMD1C, TXN, MED20, LARGE1, ITPRIPL2, USP7, RRAD, SUCO, GADL1, FAM234A, SLC15A3, TRPS1, ADAMTSL4, TOP3A, NDFIP2, TNMD, VRK2, TREX1, TWSG1, IRF2BPL, ZNF296, SPOUT1, PYHIN1, FUT6, SOWAHC, UBALD2, PRPF39, ATP6V1F, GIMAP7, SLAIN1, TBC1D2, POLE2, TBC1D5, JAK1, ANAPC7, SMAGP, SEC14L1, TBC1D2B, DNAJC5G, LPGAT1, KIF5C, ZFYVE21, NAGPA, PLP1, CENPA, HYCC1, PSMG2, HACE1, ADAM11, RHO, BUB3, ING1, ZDHHC20, BCL7B, HSPE1, RAB11FIP2, PRKD2, HIVEP1, PIK3CD, RTP3, NAXE, CTPS2, ERH, CHN1, DUSP10, GPR160, PLK4, PDLIM2, RGS2, ECT2, CTDP1, MPLKIP, MKX, C2CD5, CBX7, SLCO2A1, PLPP2, TPGS2, SLC7A9, SYNE2, IL2, SRR, FUNDC1, ZMAT1, LGMN, NAGS, SPSB2, RPL12, ADAMTSL2, TRIM14, RANGRF, EPRS1, RGS10, SP140, POLL, SLC22A24, CYBA, PPM1E, REXO2, GUF1, CAMK2G, NDC80, UBQLN4, PLSCR4, LEPROTL1, SPTAN1, MRPL20, CTSE, ADCY1, ATF5, TAOK3, KLRF1, SGK1, CDYL2, ERBIN, OSGIN2, CXCL3, DKKL1, ZNF839, RAB5C, SERPINE2, ZNHIT6, SH3GL3, RGN, TGIF1, ETF1, CDC16, CTIF, LRIT1, EFNB3, NME7, DAPK1, HK3, SLC5A4, MKI67
Column: 41467_2021_22975_MOESM7_ESM.xlsx-4_Genesets_used-Unnamed_178
Caption: the core eTreg cell genes, including BATF, CCND2, CCR8, TNFRSF18, and VDR, (Supplementary Data **4**)  Supplementary Data 4

Genes (268): HMGN5, SLC30A9, DSCAML1, CCL24, AIM2, NRDC, TMEM229B, TLX1, GZMH, RALBP1, SAAL1, ETS2, XXYLT1, IFT46, TRIM26, F11R, CNPY1, ADAMTS5, SYNE2, TLR4, NOP2, SFI1, DEPDC1B, EEF1B2, HBEGF, MYO5C, H2AX, DDI2, HAVCR2, TDRKH, FERRY3, LPCAT2, PRMT2, NME6, JADE2, RTP1, ZNF606, ITPRIP, RIPK2, FAM216A, CRBN, TNFRSF18, FOS, RHOD, NAT8, GTF3C1, TYSND1, LIN28A, LRRC19, SLC22A17, TTC9C, DST, TRIM5, LRP1, SHCBP1L, PLAGL1, TRAPPC1, TRPS1, IL7, AKAP5, TSPAN6, RFLNB, SCAMP1, CR2, DHX30, UTS2, PMVK, CD2BP2, LRRC61, CHD9, EIF5B, ZFP90, UPK3B, ITGA1, ING2, LMO4, FAM171B, DOT1L, FBRSL1, SNX9, EPHX1, WDR19, TJP3, KMT5C, PLK4, RAB2B, CSRP2, SENP6, PSMB1, RASA3, LMAN2, YPEL2, PSMG2, UBR7, CD274, EPSTI1, CGGBP1, MSX1, AHSP, TBCB, ZNF540, FASLG, PSMA2, MDC1, STK4, IRX5, GPR101, RANBP9, HMGCR, SPATA2L, DNAJB6, TRPC3, DTX3L, TKT, AGL, MAGEL2, KIF20A, CREB3L2, SH2D2A, KARS1, DNAJC21, MDM2, IL18RAP, CXCR4, STOM, PXDNL, OTUD5, MED23, PARP9, AHCYL2, TNFRSF10D, AHSG, CXCL5, SELENOK, FAM181B, SLC71A1, CLIP4, LYZ, CACNA1H, HTR1D, KLHL7, PLPBP, POLE2, KIF21B, PRM3, PRDX6, DENND10, NGLY1, TNF, LRRK1, ARHGAP11A, VCL, SYNPO, NUBP1, ADAMDEC1, SLC29A1, ITPR1, SLC52A3, GCLM, B3GALT5, JARID2, TRAPPC5, KCNMB4, NDUFAF2, NEDD8, DAP3, MRPL47, TTK, GRAMD1A, NIT2, IRAK3, ALOX15B, MRC2, PINX1, GNB5, TM7SF3, CDKL1, PDXP, MPLKIP, DGAT2, NEBL, TIPIN, PIGN, YBX1, LYPD6B, ARHGAP31, DENND5A, TMEM140, CDH1, NDUFA7, SKAP2, PHF19, FOSL2, SEL1L3, TEF, ARMCX1, TMEM169, CYP51A1, COTL1, TIPRL, EXOSC1, NAGS, PLAAT3, SC5D, DYNLL2, WDR74, GTPBP8, EDEM1, LILRA6, QDPR, SQSTM1, ZFP37, SPRN, ADPRHL1, GDPD1, ZFAND5, HPSE2, YIF1A, INPP5E, RPIA, NDUFS6, RIMKLA, ZSCAN22, CD247, PRAMEF2, RNPEP, SOX15, SCGB1A1, LAMC1, UVSSA, GNS, BTLA, CLYBL, SMC2, IDE, TRAT1, USP53, ATP6V1H, ZP1, NID2, DDX50, GJD4, HAGH, OSTF1, CHAC1, TRIP6, FAHD2A, ERCC6L, RIMKLB, CSRP1, SIRAL1, GALM, TGIF1, NUP43, REXO5, KCNJ9, RNF141, TBX21, USP36, GMCL1, CPTP, GBX1, PTPN11, ANKH, VCPKMT, MAP3K8, PAXBP1, SCFD1
Column: 41467_2021_22975_MOESM7_ESM.xlsx-4_Genesets_used-Unnamed_179
Caption: the core eTreg cell genes, including BATF, CCND2, CCR8, TNFRSF18, and VDR, (Supplementary Data **4**)  Supplementary Data 4

Genes (262): ZNF768, RPL7A, BECN1, SLC12A4, RDH5, FAM216A, ASB5, IL15, SPAG5, MEA1, PI4K2B, CTSW, ZNF606, CAPN10, PXK, EN1, TRAPPC6A, RMND5A, CALHM2, CLK1, KIFC1, CHIT1, RBL1, CORO2A, SORCS3, F2R, SLC49A4, DRAM1, RAMP1, TPST2, GCAT, OTUD1, LAMC3, EDEM3, RBCK1, OSBPL9, TMBIM1, NRM, BMP10, RSPH10B2, IBTK, AFF3, IFRD1, C8A, DNAJC6, ERBB4, PIK3CB, RAC1, CTNNB1, CCDC181, MIMS2, CCL18, CEP55, TRAPPC13, KIF21B, RNF121, MALSU1, RNF14, SOHLH1, RALGDS, RAD51, CARD19, LGALS4, DIDO1, GOLGA3, PTGS1, RGS18, CCR5, CD99, ZNF608, FANCG, OLR1, GPR151, ARG2, TFRC, FAM181B, TAF1D, RING1, RPL5, SMARCA5, SEMA4F, HEXB, IDO1, AZIN1, OTULINL, FHIP1B, KLF9, SNX18, CDK1, PSMC3, ASGR2, C3, POLR2C, PIEZO2, CD86, RPL37A, LAMTOR2, HYKK, EMG1, GCNT4, SMC6, IQGAP2, ZNF226, MMP28, CD70, PLIN4, DARS2, MAP1A, JAK2, OGFRL1, CCND2, CHAF1B, XDH, KCTD12, MSANTD2, CTNNA1, LMBRD1, NPIPA1, BCAS1, EXT1, SNAPC2, SORCS2, MRPL20, RNASEH1, CXCL1, SMARCD3, RPAP3, IFT172, SCPEP1, LRBA, DGKD, TAOK3, MLST8, IRF8, CAMK2A, HDAC6, ZNF736, RYR2, RPS11, MLH1, VAMP7, VKORC1L1, CHST12, PPP1R3C, POU6F1, PSMA2, BRI3BP, UXS1, SEPTIN9, HSD3B2, CPAP, ZNF830, XRCC3, PIM2, PDE3B, DUSP3, FMO2, HSPD1, NEK2, DNLZ, AP2S1, NF1, ATP5PB, MTMR2, RFC5, RSPH6A, SHISA2, NCKAP1, TMEM176B, PIK3R3, ABCB9, H1-5, LDB2, SLC25A19, TMEM203, TTC28, IL21, SLC25A45, CHCHD7, PROM1, ASB6, PIF1, SUV39H2, TMEM74B, SSBP3, STAT4, SIAH1, ERP29, B4GALT1, LACC1, GYPC, FAM120A, GPR158, TNIP3, EPHA4, MCM7, GPBAR1, EYA3, CKAP2L, BEND5, MKI67, SESN1, TAF5L, NOVA2, ITPRIPL2, FAM170B, BCHE, PTER, NAMPT, MAN1A1, SGK1, SLC35B1, THEM4, P2RX1, STAT6, BHLHE40, NECTIN4, RPL15, EEA1, CCDC71L, COL10A1, FOXJ1, NAB1, PCYT1A, CIB4, CCDC51, STX7, HS6ST2, CYLC2, PIMREG, RNASE4, CENPF, CDR2, PYCARD, RBM27, MIF, SIRPG, PUS3, RIT1, PADI2, SLC16A6, CCL2, NMRAL1, IGF1R, LAS1L, EHF, CERK, INSYN2A, RTF2, ZBTB24, PTGER4, SEMA4C, CTDSP2, UBE2D1, VASH1, FARSB, PLK3, HARS1, PLPP3, HNRNPLL, INPP1, ZNF549
Column: 41467_2021_22975_MOESM7_ESM.xlsx-4_Genesets_used-Unnamed_180
Caption: the core eTreg cell genes, including BATF, CCND2, CCR8, TNFRSF18, and VDR, (Supplementary Data **4**)  Supplementary Data 4

Genes (269): PAPOLB, ZGRF1, ZNF585B, MROH9, PPP1R7, RPL38, FANCL, FAIM, HAPSTR1, ZNF830, PPARG, FIRRM, PAFAH1B3, DYNLT5, GUCY2D, GPR18, FAM221A, IRAK2, SECISBP2L, NUP54, PLAC8L1, CCL1, HDAC7, HMGB2, KHDC1L, JARID2, H1-10, B3GALNT2, PLPP3, RREB1, RPA1, CTDSPL, PDE1B, FCHSD2, MYBL2, SRRM1, RPL19, GSN, TMEFF1, VAMP8, ARFIP1, WNT4, PBK, WASHC2A, SLC44A1, SDC4, TNS2, TMEM130, SCN7A, CYB5R3, DBN1, NUF2, PSEN1, BLNK, BOLL, GRIN2A, NOP56, ROPN1, CCR8, FOXD1, NCALD, FAM47A, ZNF260, AKR1C4, SLC6A20, FAM3D, FBXO6, DDX41, GBP2, NFATC2, RGS1, INMT, HNRNPA0, ZNF217, HDAC3, LRRC57, NOTCH1, TGFBR1, ETF1, SERPINB9, HABP4, CLIC1, PLEKHJ1, HYCC1, GRB7, SNRNP40, ZNF721, GPC2, PTPN1, FLT3, BGN, RAB8B, PLS3, TTLL5, ITGA4, TIMD4, MSH6, RNF14, FRMD4B, FAU, GRAP2, CDCA2, LRRC58, BTG2, LOXL3, SYNJ2BP, TRPM2, RAB11FIP3, PVR, MUS81, MAP4K3, WIPF1, TSC22D3, IL10, RPL27A, TEX2, SUPT16H, PCTP, ALG1, KLHL2, SLC20A1, POLR3K, RHBDD3, TBC1D14, SNRPD1, GNA15, DRD2, MAD1L1, NFAT5, HHLA2, H2BC5, EHD4, POLD1, PDCD5, PEAK1, SPSB2, NR1D1, ZFP36L1, TAB2, ABLIM3, PROCR, IFIT1, MAN1A1, FAM3B, ZNF665, PLXDC1, SEMA7A, GPR34, GBX1, ERH, STARD8, SNRPB, MYOF, RING1, FGD6, PCDHB1, PFKP, RAPGEF4, SMAP1, PTPRE, SLC46A3, HSD17B12, COPE, SNX29, MCUB, PRKACA, DBNDD2, CORO1A, SLC26A8, EFR3A, RRP15, PITPNC1, MIA2, OCIAD2, GIMAP5, RIPPLY2, NINJ2, PRELID2, PAG1, EPRS1, PEX7, FOXB2, MASTL, PPP3CB, STXBP1, STX4, KLHL33, CYREN, ZNF736, CELF4, ABR, FBXO46, FKBP1A, ZCCHC18, PSMC3IP, CREB3L2, UQCC6, CRYAA, SRPK3, KCNIP4, GPR83, EIF2AK2, LPCAT3, ARRDC4, DHX58, ZNF572, NR2F1, KCNC4, SNX27, NRP1, CD47, TTLL4, PLAU, SLCO5A1, PPP2R1A, LIPC, SLC22A4, MILR1, CPSF1, F2, CACNB4, SHFL, ALYREF, ZNF623, MKI67, TBC1D2B, BLVRA, NUBP1, MAP7D2, DGAT1, NELL2, ASPHD2, CCL22, ERRFI1, PTPN3, DOCK3, TNF, WBP11, MAGEH1, PGBD1, DDX18, SCGB2A2, HLA-F, RPL13, FAM174C, STX11, LBP, PLEKHB1, ST3GAL6, FAM162A, GNAQ, CACNG6, MRPL28, FADD, MRPL34, LDLR, FLYWCH2, ABHD1, ACCSL, ABHD4, DNAH8, RAPSN, CATSPERG, RRM1, NMUR2, CASS4, ARHGAP20, SEC23B, MANF
Column: 41467_2021_22975_MOESM7_ESM.xlsx-4_Genesets_used-Unnamed_181
Caption: the core eTreg cell genes, including BATF, CCND2, CCR8, TNFRSF18, and VDR, (Supplementary Data **4**)  Supplementary Data 4

Genes (262): BTNL9, ZRANB2, MIF, ADCK5, BCL11A, NEB, HSPBAP1, AHI1, TOR1AIP1, HSPA1A, HELZ, TNFSF14, DENND2A, AGPAT5, TNIP3, TAGLN2, NPHS2, VPS13A, KCNK3, INKA2, CDH15, VAMP2, MYADM, ARHGAP11A, ZDHHC9, CST7, PROCR, KLHL24, ST8SIA4, FOXI1, CFAP69, BORA, FCMR, RPL35A, PRKAR2B, FAM114A1, ATP6V0A2, DUSP1, TMEM242, PIK3R2, MIEF2, ZNRF4, MAPKAPK3, PEX11B, GLYCTK, CLEC4M, NIPA1, DPH6, VIM, C1QTNF9, IL24, RIN3, CHST12, TAF1A, ZHX3, NRN1, DENND2C, TTN, CHRNB3, E2F2, HSPA8, SNX9, RLF, RPL24, SOCS1, ZSCAN26, HES2, SLC27A1, CD72, PTPN18, MGAT3, TVP23A, ARPC5L, CPM, HRC, ELOVL6, CYP11B1, RBL1, GNAT1, NME6, CHIC2, FCHSD2, TMEM107, ZNF274, SLC44A2, SLC35F2, AIMP2, SOD2, RAB43, WNT10B, RAB18, CD164, LGALS1, OR2H2, LIAS, TCN2, MED16, ST8SIA1, KANK2, GPC4, RIPK2, MRPL34, SPRED1, ADAR, CFB, SNX16, CPEB4, KCTD12, ZNF324B, TMEM230, PROP1, MPPED2, VPS28, MRPL45, GRB10, POU4F1, ZNF669, IL4R, TNFSF11, NFKBIA, TMEM97, USP18, SLC16A11, FAM13A, NTHL1, ACSL1, FNDC8, TAF6L, SYNJ2BP, FAM47A, APOE, SCGB3A1, SAMHD1, FNIP2, RPS6KB1, ZNF674, M6PR, PIWIL2, HUWE1, SLCO2B1, HACD2, RASGRP2, CRTAM, MYO1B, POLR3GL, SQLE, OSBPL8, CXCR3, MAN1A1, RAB33A, HIBADH, ENO2, TSPAN6, RAB35, TBX21, MVP, RNF157, RUFY3, MAP3K21, MLX, SCRN2, ARL4C, RPL3L, ZNF821, PLD1, APOBEC1, CDC34, UNC5C, SNX12, CDCA3, HSBP1, ATPAF2, C14orf132, FAM111A, GAR1, PAPSS2, HSPA4L, SMC3, CHD3, LGALS3, SFT2D1, COMT, GPR160, PCYOX1L, PDIA6, MYBL1, RINT1, HAUS8, TYRO3, PRMT3, GET1, NCAM1, MYO6, CHD7, LSP1, ZDHHC17, CCNE2, SIRAL1, C11orf65, PPP6C, HSH2D, TLR6, MRPL51, SLC38A1, JDP2, NUP88, GNG5, LZTFL1, SIX4, CASP4, ATG4C, TMEM248, RHBDL2, C6orf62, CDK2AP2, ICOS, PDHX, ARHGAP31, C1QTNF2, ADSS2, NUS1, PAX6, CD200R1, DUSP2, TPM4, CDC25B, ABTB3, HELZ2, INPPL1, LRRC61, PNCK, RPP25L, TAF5, GFM1, MCRIP2, MSL1, TGFB1, LYST, FAM117B, TIMCC, NICN1, TBC1D1, CCDC42, PEPD, PIP4K2A, UQCC5, TAF3, HGSNAT, RFC3, ANKRD49, QTRT2, PPIF, RSU1, LSM10, LILRB4, CAMK1G, SLC1A4, SEPTIN2, HP, GPSM3, ENPP2, ZFP36
Column: 41467_2021_22975_MOESM7_ESM.xlsx-4_Genesets_used-Unnamed_182
Caption: the core eTreg cell genes, including BATF, CCND2, CCR8, TNFRSF18, and VDR, (Supplementary Data **4**)  Supplementary Data 4

Paper: PMC8113485 (part 16 of 23)
